Paper: PMC11087984
Gene lists read by software from the paper's tables and supplementary files (Rummagene). Names were converted to human gene symbols, whatever the organism studied; row order is not kept.

Column: main.nxml-Table_6-Surface_Marker
Genes (18): CCR10, CCR4, CCR6, CCR7, CD14, CD163, CD27, CD38, CD4, CD69, CD8A, CRLF2, CXCR3, FCGR1A, ITGAE, MRC1, SELL, TNFSF4
